Paper: PMC8615186
Source: Rummagene, which extracts columns of genes from supplementary tables. Genes are given as human symbols even where the study used another organism, and not in the table's order.

Column: biology-10-01157.nxml--Gene
Caption: genes could represent interesting markers for prognosis and for new therapies in the future (**Table 8**)  Summary of relevant genes shared at least between two datasets of the enrichment analysis with DAVID. The following is reported: the cytogenetic localization, the function (GeneCards: The Human Gene Database, https://www.genecards.org/, accessed on 20 September 2021) [51], the association with GBM and possible new targeted therapy (DrugBank database; https://go.drugbank.com/, accessed on 20 September 2021) [52]EIF2AK1FTLSRCGNG7GNG8GNG11GNB2TGM2FZD9AKR1C2
Genes (10): AKR1C2, EIF2AK1, FTL, FZD9, GNB2, GNG11, GNG7, GNG8, SRC, TGM2
